Paper: PMC10580810
Gene lists read by software from the paper's tables and supplementary files (Rummagene). Names were converted to human gene symbols, whatever the organism studied; row order is not kept.

Column: Table1.docx-0-Unnamed_0
Caption: Click here for additional data file
Genes (50): CXCL10 TIMP1 CXCL5 FST LIF IL1B CCL7 ANGPT2 CXCL9 IL13 IL6 ICAM1 ANGPTL4 IL2 KDR IL17A CCL5 EGF CXCL11 CSF3 IL15 CCL8 PGF CCL24 TPO FGF4 IL4 CCL2 VEGFD IL10 ANG IL6R IL1RN CXCL13 FLT4 CCL3 CCL13 TEK IL5 CCL4 CCL15 TNF IL11 CXCL16 PECAM1 ANGPT1 MMP9 CCL1 CCL11 IL7
